Paper: PMC3964310 (part 3 of 3)
Gene lists read by software from the paper's tables and supplementary files (Rummagene). Names were converted to human gene symbols, whatever the organism studied; row order is not kept.

Column: msb201326-s4.xlsx-HDAC11_FigS2-Gene_Symbol
Caption: Supplmentary Table 4
Genes (55): AKAP8L, BAG2, BCLAF1, CCT3, CCT4, CEBPZ, CLPB, DDX20, DICER1, DKC1, DNAJA1, DNTTIP2, EBNA1BP2, GEMIN2, GEMIN4, H1-10, HJURP, KDM1A, MSH6, NOP2, NOP56, NUP133, NUP153, NUP85, NUP93, NUP98, PES1, PML, PNN, POLR2A, POLR2B, PPAN, PPP6R1, PPP6R3, PRPF6, RB1, RBM14, RBM28, SEC16A, SF3A1, SF3B2, SMC1A, SMC3, SMC4, SMN1, SNW1, SRRM2, STAG1, SUGT1, THRAP3, TMPO, TTF2, WDR36, XAB2, ZMYM2

Column: msb201326-s1.pdf-2-PRIMER
Caption: Supplementary Figures and Tables
Genes (11): HDAC1, HDAC10, HDAC11, HDAC2, HDAC3, HDAC4, HDAC5, HDAC6, HDAC7, HDAC8, HDAC9
